Source: Rummagene, which extracts columns of genes from supplementary tables. Genes are given as human symbols even where the study used another organism, and not in the table's order.

Genes (5): DMTN, HYDIN, MED16, MYT1L, PLCXD3
Column: db240930.nxml-Table_4-Gene

Genes (9): BUB1, CCT5, DCTN1, GCH1, GHR, OPCML, PAX6, PAX8, RYR2
Column: db240930.nxml-Table_5-Genes

Paper: PMC11926268
